Paper: PMC8625622
Source: Rummagene, which extracts columns of genes from supplementary tables. Genes are given as human symbols even where the study used another organism, and not in the table's order.

Column: life-11-01115.nxml--Target_Gene
Caption: for breast cancer, IBD, and COPD as shown in Table 2, Table 3 and **Table 4**  The top five repurposed drugs for COPDYWHABCASP3ATF2APCSNDUFS5
Genes (5): CASP3, YWHAB, NDUFS5, APCS, ATF2
